Paper: PMC6354063
Source: Rummagene, which extracts columns of genes from supplementary tables. Genes are given as human symbols even where the study used another organism, and not in the table's order.

Column: molce-42-1-87-suppl4.xlsx-Sheet1-Unnamed_2
Caption: exon related regions of genes except for the regions inserted into the predicted genes (**Supplementary Table S2**)
Genes (209): IRF2 SERAC1 MYO1F SCEL PITPNA SCN2A AFF3 TAF4B CADM1 KCNT2 AUTS2 UGT1A8 FGF1 PTBP2 GPM6B ATP8A2 ARSG AFG2A NOL8 TIMELESS BBX CSMD1 GLB1 BNC2 GABBR2 ADRA1B NACA FSTL5 CCDC30 PRKN ULK4 CNOT2 RAE1 ZBTB14 CHST12 LINGO1 SEPTIN9 RSPH3 CALCR BLTP1 SRPK1 ATXN1 LRP1B CHODL JADE1 JMY RALYL RANBP17 KIAA0586 PRH1 GPR156 SGCD APOLD1 VWC2 GDA HEPHL1 PCNT ACBD6 HECW1 CTNND2 OPA1 ADCY2 MAP3K12 SLC4A10 GRHL2 PCOLCE2 PPP2R2A SPACA9 COG5 PIM1 SND1 METTL24 ELMOD1 C3orf62 CAMKMT ADORA1 DPYD BAZ2B ZNF292 SNX4 KNG1 ZNF354C TAOK3 CDK6 HK2 CTNNA3 WDR17 MCC QTGAL TAFA5 APOB NDP NRG1 ZNF516 GSTO2 SIPA1L1 SRCAP MOSMO RIGI CDH4 LHFPL3 OPCML CCSER1 PDE4B CCDC171 ATL3 MB21D2 TGFBR3 BORCS7 NPEPPS LMO7 ZDHHC14 ASIC2 BCKDHB CSNK1G2 SDAD1 SLC8A1 EIF4EBP2 KCNIP1 NYAP2 PARD3B XRCC4 NAALADL2 DNAH7 MACROD2 PEBP1 LENEP SLC35E3 TIMD4 FAM120C SHC4 CATSPERE PTPRB ADAMTS12 CARNMT1 JAKMIP3 ECSIT MAL2 SNX25 FHIT PIP4K2C HHLA2 LARGE1 RPTOR RBM15 FAM124B OR2L13 PLD5 FGF13 AGO4 AUH PRDM10 DLG2 NETO1 CHD9 GALNTL6 SVOPL CADM2 ACACB TECR NSD2 NCALD FRMD5 FRK NRCAM SHQ1 MINDY4 NPTX2 ADCY9 RAD51B FIGN ZNF282 WDR37 LGALS8 MACF1 MED27 BOK GRIA4 EPAS1 RAB31 CFAP299 FBXO33 KCNQ5 MCU NOD2 CACNA1C MLH1 IGF1 SCOC TPST1 RORA ROPN1 DSCAML1 SEZ6 ZNF675 CACNA1B DCAF7 MAD1L1 PIK3C3 C4orf17 PTPRD TRAM1 MAP3K9 BPNT2 CYRIA RYR3 ZNF793 NGEF PRRC2B

Column: molce-42-1-87-suppl3.xlsx-Sheet1-Unnamed_3
Caption: the IGV program and the Custom Track with these positions on the UCSC browser (**Supplementary Table S1**)
Genes (217): EPAS1 ZNF43 PIK3C3 FRMD5 SNX25 ZNF292 CADM1 SIPA1L1 DAO RORA CNOT2 GDA SLC8A1 MYO1F GPR156 NCALD CHST12 AFF3 SCEL SLC4A10 PRH1 SHC4 NRCAM GSTO2 CHODL IGF1 GRHL2 FETUB BNC2 MAL2 CACNA1C BPNT2 FGF13 MAD1L1 MCC NACA CACNA1B DSCAML1 HHLA2 DNAH7 APOB RALYL PIP4K2C JAKMIP3 CYRIA NOD2 BOK MED27 CADM2 CSMD1 GPM6B IRF2 PIM1 OR5B3 DPYD TRAM1 NPEPPS ZNF516 CCDC171 MCU TPST1 LMO7 ATXN1 NGEF ZNF675 GABBR2 RIGI GALNTL6 PARD3B NETO1 ZNF282 ZNF354C MLH1 MOSMO METTL24 RYR3 FAM124B TGFBR3 NAALADL2 AUTS2 FSTL5 SCN2A RAE1 KCNT2 OR2L13 CAMKMT TAOK3 RANBP17 ECSIT ACACB LRP1B SND1 ZBTB14 GRIA4 SOX7 RAB31 C3orf62 LENEP MACF1 LHFPL3 BAZ2B OPCML PITPNA NDP SPACA9 PRKN ATP8A2 PPP2R2A TIMD4 ATL3 ADCY9 PRDM10 SLC35E3 TAF4B TIMELESS AGO4 KCNQ5 PTPRB SRPK1 SVOPL FRK CFAP299 JADE1 BBX DCAF7 HECW1 RBM15 RAD51B JMY ZDHHC14 PDE4B MB21D2 ADCY2 SHQ1 KCNIP1 BCKDHB UGT1A8 PTBP2 TTK NPTX2 FHIT ELMOD1 ARSG PRRC2B ZNF793 ADAMTS12 CALCR FAM120C CCSER1 HK2 VWC2 EIF4EBP2 PCOLCE2 HEPHL1 MAP3K12 APOLD1 QTGAL PEBP1 TOR1AIP2 TAFA5 SDAD1 NSD2 CSNK1G2 RSPH3 WDR17 PLD5 CATSPERE AFG2A WDR37 RPTOR MACROD2 DLG2 FDFT1 SEZ6 SRCAP ACBD6 LINGO1 CDK6 XRCC4 CTNNA3 C4orf17 SEPTIN9 ROPN1 NRG1 SCOC FGF1 KNG1 MINDY4 ADORA1 CARNMT1 KIAA0586 CCDC30 ADRA1B FIGN NOL8 LARGE1 PCNT NYAP2 OPA1 SGCD CHD9 CTNND2 COG5 SERAC1 LGALS8 FBXO33 BORCS7 CDH4 ULK4 TECR AUH BLTP1 ASIC2 PTPRD GLB1 MAP3K9 SNX4
